Paper: PMC10577257
Gene lists read by software from the paper's tables and supplementary files (Rummagene). Names were converted to human gene symbols, whatever the organism studied; row order is not kept.

Column: ijgm-16-4617.nxml--Gene
Caption: the GPRIN2 mutation was the most complex, with various non-synonymous mutations and non-frameshift insertion (**Table 3**)  The Common Variant Loci of Shared Genes in HCM PatientsFCGBPGOLGA6L7GPRIN2MUC12MUC2MUC3A
Genes (6): FCGBP, GOLGA6L7, GPRIN2, MUC12, MUC2, MUC3A
